Source: Rummagene, which extracts columns of genes from supplementary tables. Genes are given as human symbols even where the study used another organism, and not in the table's order.

Genes (5): TNFSF10 TNFRSF1A ICAM1 IL6 CCL2
Column: main.nxml--Serum_biomarker
Caption: 1. Other significant associations between NDI and serum biomarkers are shown in Table 2, **Table 3**  Associations between neurite density (NDI), orientation dispersion (ODI), fraction of isotropic diffusion (F-ISO), and serum biomarkers of inflammation in psychogenic non-epileptic seizures (PNES) and people with psychiatric conditions (PwPCs)IL-6TNF-αTNF-R1TRAILICAM-1MCP-1

Paper: PMC10509528
